Paper: PMC10932156
Gene lists read by software from the paper's tables and supplementary files (Rummagene). Names were converted to human gene symbols, whatever the organism studied; row order is not kept.

Column: ijms-25-02523.nxml-Table_1-Gene
Genes (14): ABO, F2, F5, F8, FGG, KNG1, PROCR, PROS1, SERPINC1, SLC44A2, STXBP5, THBD, TSPAN15, VWF
